Paper: PMC10705641
Source: Rummagene, which extracts columns of genes from supplementary tables. Genes are given as human symbols even where the study used another organism, and not in the table's order.

Column: media-2.xlsx-S2-gene_symbol
Caption: for control subjects from dbGAP general population cohorts not ascertained for kidney disease history (**Sup. Table S1**)
Genes (1193): AAK1, ABCA3, ABCC1, ABCC4, ABCG2, ABHD16A, ABHD4, ABL1, ABL2, ABR, ACAP2, ACE, ACER2, ACLY, ACO1, ACO2, ACOX1, ACP1, ACSL1, ACSL5, ACSS1, ACTN1, ACTN2, ACTN4, ACTR5, ADAM15, ADAMTS1, ADD1, ADGRF5, ADGRL2, ADH5, ADIPOQ, ADORA1, AEN, AFAP1L1, AFF1, AFF4, AGGF1, AGPAT4, AGRN, AGT, AHNAK, AKAP11, AKAP13, AKAP8, ALAD, ALMS1, AMIGO2, AMOTL1, ANAPC11, ANAPC4, ANAPC5, ANKRD11, ANKRD13C, ANKRD44, ANLN, ANO6, ANXA4, AP3D1, APBB2, APC, APIP, APLP2, APMAP, APOD, APOL1, APOL2, APOL3, APP, ARAP1, ARAP2, ARFGAP2, ARFGEF1, ARFIP1, ARHGAP1, ARHGAP10, ARHGAP11A, ARHGAP17, ARHGAP18, ARHGAP20, ARHGAP21, ARHGAP22, ARHGAP24, ARHGAP25, ARHGAP27, ARHGAP28, ARHGAP29, ARHGAP30, ARHGAP31, ARHGAP5, ARHGAP9, ARHGEF1, ARHGEF10, ARHGEF11, ARHGEF12, ARHGEF15, ARHGEF16, ARHGEF17, ARHGEF18, ARHGEF19, ARHGEF25, ARHGEF26, ARHGEF3, ARHGEF4, ARHGEF40, ARHGEF7, ARIH2, ASAH1, ASAP1, ASAP2, ASNS, ATE1, ATM, ATP10A, ATP13A3, ATP1A1, ATP1A2, ATP5PO, ATP6V1F, ATP9A, ATXN2, AURKAIP1, AXL, B3GALT2, BACH2, BAIAP2L1, BAMBI, BANK1, BAZ2B, BCAM, BCL10, BCOR, BECN1, BICD2, BLK, BLMH, BLOC1S4, BLTP3B, BMPR1A, BPHL, BPTF, BRWD1, BTBD3, BTBD7, C19orf33, C1QA, C1QB, C1S, C3, C3AR1, C4BPA, C5, C5AR1, C6, C7, C8A, C8B, C8G, C8orf33, C9, CA10, CACNB2, CALCRL, CALR, CAMSAP2, CAND2, CANT1, CAPN2, CAPZA3, CARD10, CASC3, CASKIN2, CASP8, CAST, CAT, CATSPER2, CAV2, CAVIN1, CBLB, CCDC12, CCDC47, CCDC50, CCDC82, CCDC91, CCDC93, CCN1, CCN2, CCN6, CCNG1, CCNI, CCPG1, CCRL2, CCSER2, CCT2, CCT3, CCT4, CCT5, CCT6A, CD200, CD2AP, CD302, CD34, CD5, CD74, CD80, CD9, CD93, CDC14A, CDC42BPA, CDC42EP4, CDH1, CDH16, CDH3, CDH5, CDKN1A, CEACAM21, CEL, CELSR2, CEMIP2, CEP112, CEPT1, CERS2, CERS5, CERS6, CFH, CFHR1, CFHR2, CFHR5, CFI, CFP, CHD3, CHI3L1, CHN2, CHST12, CHST15, CHST2, CKAP4, CKAP5, CLCNKB, CLDN22, CLEC14A, CLIC5, CLINT1, CLIP1, CLMN, CLPTM1L, CLSTN1, CLU, CNBP, CNDP2, CNKSR3, CNOT6, COA3, COBLL1, COG1, COG4, COG7, COL3A1, COL4A1, COL4A2, COL4A3, COL4A4, COL5A2, COLGALT2, COPA, COPE, COPS7A, COPS7B, COPS9, COQ6, CPD, CPNE1, CPQ, CPS1, CPT1A, CR1, CR1L, CR2, CREB3, CRELD1, CREM, CRIM1, CRIP1, CRYAB, CSF1R, CSGALNACT2, CSNK1D, CSRNP2, CSRP1, CTNNA1, CTSB, CTSC, CTSD, CTSL, CTSS, CTTN, CTTNBP2NL, CUL3, CYFIP1, CYP11B1, CYP11B2, CYP1B1, CYP26B1, CYP3A5, DAB2, DAB2IP, DACH1, DAG1, DAZAP2, DBI, DBN1, DCAF11, DCAF13, DCDC2B, DCN, DCTN1, DCTN2, DCTN4, DDB1, DDHD2, DDN, DDOST, DDX5, DDX50, DEGS1, DEK, DENND5A, DGAT1, DGAT2, DGKZ, DHRS2, DKK2, DKK3, DLC1, DLG5, DNAJB6, DNPEP, DOCK4, DOCK9, DPM1, DPYSL2, DPYSL3, DST, DUSP1, DUSP3, DYNC1H1, DYNLT1, ECE1, ECH1, ECPAS, ECT2, ECT2L, EDNRB, EFEMP2, EFHC1, EFNA1, EFNA4, EFNB1, EGF, EGR3, EHD2, EHD4, EIF2AK3, ELK3, ELK4, EMC4, EMP1, EMP3, ENC1, ENDOD1, ENG, ENO1, ENPEP, ENPP4, ENSA, ENTPD4, EPAS1, EPB41L2, EPB41L5, EPC1, EPHA1, EPHA10, EPHA2, EPHA3, EPHA5, EPHA6, EPHA7, EPHA8, EPHB2, EPHB3, EPHB4, EPHB6, EPHX1, EPS15, ERAP1, ESAM, ETFB, ETS2, EVI5, EVL, EXOC3L2, F11R, F2R, F3, F5, FAAP24, FAM107A, FAM107B, FAM114A1, FAM13B, FAM161B, FAM167B, FAM174A, FAM174B, FANCM, FAT1, FAT2, FAT3, FAT4, FAU, FBLN5, FCGR2A, FCN3, FEN1, FERMT2, FEZ1, FFAR1, FFAR2, FGD5, FHIP2B, FIS1, FLII, FLRT2, FLRT3, FMC1-LUC7L2, FMNL2, FMNL3, FNBP1, FNDC3B, FNTA, FOS, FOXJ3, FOXN3, FOXO1, FRY, FRYL, FRZB, FSCN1, FXYD5, FXYD6-FXYD2, FYCO1, FYN, FZD2, FZD4, G3BP1, G3BP2, GAB2, GALC, GALNT2, GAPVD1, GARIN1B, GARRE1, GAS6, GATA2, GCC1, GCKR, GDI2, GDPD3, GHITM, GHR, GIMAP4, GIMAP6, GIMAP8, GJA1, GJA4, GJC1, GLOD4, GLRX3, GLRX5, GM2A, GNA13, GNAI1, GNB3, GNPTAB, GOLGB1, GOLIM4, GOT2, GPAM, GPATCH2, GPNMB, GPR146, GPR19, GPRC5A, GRB7, GRIK2, GRK5, GRN, GSN, GUK1, GYG1, HADH, HADHB, HAGH, HAX1, HBEGF, HCLS1, HEG1, HELZ2, HERPUD2, HEXA, HFE, HIBADH, HIF1A, HIPK2, HIPK3, HIVEP2, HK2, HLA-E, HNF1A, HNF1B, HNF4A, HOXA1, HPS5, HRH1, HS3ST6, HSD3B7, HSP90AA1, HSPA12A, HSPA2, HSPA5, HSPB2, HSPB8, HYAL2, ID3, IER3, IER5, IFI16, IFI27, IFI30, IFI35, IFI44, IFITM2, IGF1, IL33R, IL36G, IL6, IL6ST, ILDR2, INF2, ING1, INPP5A, INPP5B, IP6K2, IQGAP1, IQGAP2, IQGAP3, IQSEC1, ITGA3, ITGA6, ITGA8, ITGB2, ITGB3, ITGB5, ITM2C, ITPKB, ITPR1, ITPR2, ITPRID1, ITPRIPL2, ITSN2, JADE1, JARID2, JCAD, JTB, KALRN, KANK1, KANK2, KANK3, KANK4, KAT2B, KBTBD2, KCNH2, KCNJ1, KCNMB1, KDELR3, KDR, KIAA0232, KIF1C, KIF23, KIRREL2, KITLG, KLF11, KLK1, KLK2, KLK6, KLK7, KNG1, LAMB1, LAMB2, LAMP1, LAMTOR5, LAPTM4A, LAPTM4B, LAPTM5, LARGE1, LATS2, LEPROT, LGALS1, LGALS3, LGALS3BP, LGALS8, LGALSL, LIFR, LIMCH1, LIMK2, LIPA, LIPC, LITAF, LMAN1, LNPEP, LOX, LPCAT1, LPCAT2, LPIN2, LPL, LRBA, LRCH3, LRP10, LRPAP1, LRRC2, LRRC8A, LRRC8C, LRRFIP1, LSM14A, LTBP3, LTV1, LUC7L3, LUZP1, LY6E, LYST, LYZ, MACF1, MAF1, MAGI2, MAN1A1, MAN2A1, MAN2B1, MANSC1, MAP1B, MAP1LC3B, MAP3K20, MAP3K5, MAP4, MAP4K3, MAP4K4, MAPK14, MAPK3, MAPT, MARCHF8, MASP1, MBL2, MCF2L, MCF2L2, MCL1, MCM6, MDFIC, MECOM, MEIS2, MERTK, MET, METAP2, METRNL, MFAP1, MFGE8, MFSD6, MGAT1, MGAT4B, MICAL2, MICB, MINDY1, MKNK2, MKRN1, MMADHC, MME, MMRN2, MPEG1, MPRIP, MRPL58, MRTFB, MSLN, MTFR1L, MTMR6, MTMR9, MTOR, MTTP, MXRA7, MYADM, MYCBP2, MYH9, MYLIP, MYLK, MYLK3, MYO1C, MYO1D, MYO1E, MYO5C, MYO9B, MYOF, MYOM2, MYOZ1, N4BP2L1, NAA35, NAA38, NAB1, NACA, NADK, NAPSA, NAT8, NAXD, NAXE, NBEA, NBR1, NCK1, NCK2, NDFIP2, NDNF, NDRG1, NDUFB5, NEBL, NECTIN2, NEDD9, NEO1, NES, NET1, NEUROD1, NFASC, NFAT5, NFKBIZ, NFU1, NGDN, NGEF, NIBAN2, NID1, NINJ1, NISCH, NLRP1, NNT, NOP53, NOS2, NOS3, NOTCH1, NOTCH2, NPC1, NPC2, NPDC1, NPHS1, NPHS2, NPR1, NPR3, NPS, NQO1, NR1D2, NR3C2, NRIP2, NRP1, NSFL1C, NTN4, NTRK2, NUMB, NXN, OBSL1, OLFML1, OLFML2A, OSBPL9, OXCT1, OXR1, P2RX4, P3H2, PACSIN2, PAK1IP1, PALLD, PALS1, PAM, PAMR1, PARD3, PARK7, PAX4, PCBP1, PCDHGA12, PCOLCE, PCOLCE2, PCYOX1, PDCD4, PDCD6, PDCL3, PDE4A, PDE4B, PDE4DIP, PDGFRB, PDHX, PDLIM1, PDLIM2, PDLIM5, PDPN, PEBP1, PGAM2, PGP, PHACTR4, PHF14, PHF20, PHLDB2, PHYH, PI4KA, PICALM, PIGP, PIGQ, PIK3C2A, PIK3C2B, PIK3C2G, PIK3CD, PIK3CG, PIK3R1, PIK3R2, PIK3R3, PIK3R4, PIK3R5, PIM1, PINK1, PIP4K2C, PIP5K1B, PISD, PJA2, PKD1, PKD1L1, PKD2, PKD2L1, PLA2G4C, PLA2R1, PLAGL1, PLAT, PLAUR, PLBD1, PLCB1, PLCB2, PLCB3, PLCD1, PLCD4, PLCE1, PLCG1, PLCG2, PLCH1, PLD1, PLEC, PLEKHG1, PLEKHG2, PLEKHG4, PLIN2, PLPP1, PLTP, PLXNA1, PLXND1, PMPCB, PNMA8A, PODN, PODXL, POLA2, POMC, PON2, PPFIA4, PPIB, PPIC, PPM1B, PPM1F, PPP1R13B, PPP1R1A, PPP2R1A, PPP2R5C, PPP4R1, PRCP, PRDX5, PRKAG2, PRKAR1B, PRKCH, PRKD1, PRKD3, PRNP, PROCR, PRRC2A, PRRC2B, PSD3, PSEN1, PSKH1, PSMB1, PSMB10, PSMB3, PSMB4, PSMB6, PSMC2, PSMD1, PSMD2, PSME1, PSME2, PTCH1, PTGER4, PTGIS, PTH1R, PTK2B, PTPN1, PTPN11, PTPN12, PTPN13, PTPN14, PTPRA, PTPRB, PTPRC, PTPRM, PTPRN2, PTPRO, PUM2, PVALB, PVR, PXDN, PXN, RAB18, RAB1A, RAB29, RAB3D, RAB4A, RABGAP1, RACK1, RAI14, RAMP3, RAPGEF3, RAPGEF6, RAPH1, RASGRF2, RASGRP3, RC3H1, RCN3, RCSD1, RDX, RECK, REEP5, RELL1, RETREG1, RETREG2, RFC1, RGL1, RGS5, RHBDD2, RHOBTB3, RHOD, RHPN1, RHPN2, RIC8A, RIC8B, RILPL1, RIOK3, RIPOR1, RIPOR2, RLIM, RNASE1, RNF114, RNF130, RNF139, RNF181, RNF19A, ROBO1, ROBO4, ROMO1, RPH3AL, RRAS, RRN3, RRP1B, RTN2, RTN3, RTN4, RTP4, RUBCN, RYR3, SACS, SART3, SCARB1, SCRN1, SEC24D, SEMA3C, SEMA3G, SEMA5A, SEMA6C, SERPINB9, SERTAD2, SGSH, SHQ1, SHROOM3, SIK1, SIRPA, SLC14A1, SLC24A1, SLC24A3, SLC2A10, SLC2A3, SLC34A1, SLC39A6, SLC50A1, SLC6A13, SLC9D1, SLTM, SMARCA4, SNX1, SOD2, SON, SORBS1, SP100, SPECC1L, SPOCK1, SPOCK2, SQOR, SST, ST3GAL6, STAT1, STN1, STON1-GTF2A1L, STS, STT3A, SULF1, SWAP70, SYBU, SYNE1, SYNE2, SYNPO, TACC2, TAGLN2, TAMALIN, TAPBP, TASP1, TAX1BP3, TBC1D10A, TBC1D2B, TBC1D9B, TBCD, TBXA2R, TCAF1, TCERG1, TCF21, TCF4, TCF7L1, TEK, TFDP2, TFG, TFRC, TGFBI, TGFBR1, TGFBR2, TGFBR3, THBD, THSD7A, TIA1, TIAM1, TIMP1, TIMP3, TJP1, TJP2, TLE1, TLE4, TLN1, TM4SF1, TM7SF3, TM9SF1, TMBIM1, TMCC3, TMED3, TMEM106B, TMEM109, TMEM123, TMEM126A, TMEM134, TMEM140, TMEM176A, TMEM176B, TMEM204, TMEM214, TMEM50A, TMEM51, TMEM88, TMOD1, TMTC1, TMX2, TMX4, TNFRSF1A, TNFRSF1B, TNNT2, TNS1, TNS2, TNS3, TNS4, TOLLIP, TOM1L2, TOPBP1, TOR1AIP1, TP53BP1, TPBG, TPD52, TPM3, TPP1, TPRA1, TRAF3, TRAPPC10, TRIB2, TRIM22, TRIM25, TRIM35, TRIM47, TRIM56, TRIO, TRIP12, TRMO, TSC2, TSC22D1, TSC22D4, TSLIG3A, TSPAN4, TSPYL4, TSPYL5, TTLL5, TUBA4A, TUBGCP2, TUBGCP4, TUT4, TXNDC9, TXNIP, TYRO3, UBAC1, UBAP2, UBQLN1, UBR1, UBXN1, UGGT1, UIMC1, ULK1, UPF3A, UPP1, UROD, USE1, USHBP1, USP34, USP39, UTP3, UTRN, UVRAG, VAPA, VASN, VCL, VDAC3, VDR, VGLL4, VILL, VKORC1, VPS13D, VPS37C, VTI1B, VTN, WARS1, WASF1, WASF2, WASF3, WDFY3, WDR45B, WDR72, WFS1, WIPF1, WIPI1, WNK4, WSB2, WT1, WWC2, WWP1, WWTR1, XYLT1, YBX3, YIF1A, YIPF5, YTHDC1, ZC3H7A, ZDHHC6, ZEB1, ZEB2, ZFPM2, ZMYM4, ZNF112, ZNF177, ZNF185, ZNF423, ZNF804A

Column: media-2.xlsx-S3-gene_symbol
Caption: for control subjects from dbGAP general population cohorts not ascertained for kidney disease history (**Sup. Table S1**)
Genes (998): AAK1, ABCA3, ABCC1, ABCC4, ABCG2, ABHD4, ABL1, ABL2, ACE, ACLY, ACO1, ACO2, ACOX1, ACP1, ACSL1, ACSS1, ACTN1, ACTN2, ACTN4, ACTR5, ADAM15, ADAMTS1, ADD1, ADGRF5, ADGRL2, ADH5, ADIPOQ, ADORA1, AEN, AFAP1L1, AFF1, AFF4, AGGF1, AGPAT4, AGRN, AGT, AHNAK, AKAP11, AKAP13, AKAP8, ALMS1, AMIGO2, AMOTL1, ANAPC11, ANAPC4, ANAPC5, ANKRD11, ANKRD13C, ANLN, ANO6, APC, APLP2, APMAP, APOD, APOL1, APOL2, APOL3, APP, ARAP1, ARAP2, ARFGAP2, ARFGEF1, ARFIP1, ARHGAP1, ARHGAP10, ARHGAP17, ARHGAP18, ARHGAP20, ARHGAP22, ARHGAP24, ARHGAP25, ARHGAP27, ARHGAP28, ARHGAP29, ARHGAP30, ARHGAP31, ARHGAP5, ARHGAP9, ARHGEF1, ARHGEF10, ARHGEF11, ARHGEF12, ARHGEF15, ARHGEF16, ARHGEF17, ARHGEF18, ARHGEF19, ARHGEF26, ARHGEF3, ARHGEF4, ARHGEF40, ARHGEF7, ASAH1, ASAP1, ASAP2, ATE1, ATM, ATP10A, ATP13A3, ATP1A2, ATP6V1F, ATP9A, ATXN2, AURKAIP1, AXL, B3GALT2, BACH2, BAIAP2L1, BAMBI, BAZ2B, BCAM, BCOR, BECN1, BICD2, BLK, BLOC1S4, BLTP3B, BMPR1A, BPHL, BPTF, BRWD1, BTBD3, BTBD7, C1QA, C1QB, C1S, C3, C3AR1, C4BPA, C5, C5AR1, C6, C8A, C8B, C8orf33, C9, CA10, CACNB2, CALCRL, CALR, CAMSAP2, CAND2, CANT1, CAPN2, CAPZA3, CARD10, CASC3, CASKIN2, CASP8, CAT, CATSPER2, CAVIN1, CBLB, CCDC47, CCDC82, CCN1, CCN2, CCN6, CCNG1, CCNI, CCPG1, CCRL2, CCSER2, CCT2, CCT3, CCT4, CCT6A, CD200, CD2AP, CD302, CD34, CD5, CD74, CD80, CD9, CD93, CDC14A, CDC42EP4, CDH1, CDH16, CDH3, CDH5, CDKN1A, CEACAM21, CEL, CELSR2, CEMIP2, CEP112, CEPT1, CERS2, CERS5, CERS6, CFH, CFHR1, CFHR2, CFHR5, CFI, CFP, CHD3, CHI3L1, CHST12, CHST2, CKAP5, CLCNKB, CLDN22, CLEC14A, CLIC5, CLINT1, CLIP1, CLMN, CLPTM1L, CLSTN1, CLU, CNBP, CNDP2, CNKSR3, CNOT6, COA3, COBLL1, COG1, COG4, COG7, COL3A1, COL4A1, COL4A2, COL4A3, COL4A4, COL5A2, COLGALT2, COPA, COPS7A, COPS7B, COPS9, COQ6, CPD, CPNE1, CPQ, CPS1, CPT1A, CR1, CR2, CREB3, CRELD1, CREM, CRIM1, CRYAB, CSF1R, CSGALNACT2, CSNK1D, CSRP1, CTNNA1, CTSB, CTSD, CTSL, CTSS, CTTN, CTTNBP2NL, CYFIP1, CYP1B1, CYP26B1, CYP3A5, DAB2, DAB2IP, DACH1, DAG1, DAZAP2, DBI, DBN1, DCAF13, DCDC2B, DCN, DCTN1, DCTN2, DCTN4, DDB1, DDOST, DDX50, DEGS1, DEK, DENND5A, DGAT1, DGAT2, DGKZ, DHRS2, DKK3, DLC1, DLG5, DNAJB6, DOCK4, DOCK9, DPM1, DPYSL2, DPYSL3, DST, DUSP3, DYNC1H1, DYNLT1, ECE1, ECH1, ECPAS, ECT2, ECT2L, EDNRB, EFEMP2, EFNA1, EFNA4, EFNB1, EGF, EGR3, EHD2, EHD4, ELK3, ELK4, EMC4, EMP1, ENC1, ENDOD1, ENG, ENO1, ENPEP, ENPP4, ENSA, ENTPD4, EPAS1, EPB41L2, EPB41L5, EPC1, EPHA1, EPHA10, EPHA2, EPHA6, EPHA7, EPHA8, EPHB2, EPHB3, EPHB4, EPHB6, EPHX1, EPS15, ERAP1, ESAM, ETFB, EVI5, EVL, EXOC3L2, F11R, F2R, F3, F5, FAAP24, FAM107B, FAM114A1, FAM13B, FAM161B, FAM167B, FAM174A, FAM174B, FANCM, FAT1, FAT2, FAT3, FAT4, FBLN5, FEN1, FERMT2, FEZ1, FFAR1, FGD5, FHIP2B, FIS1, FLII, FLRT2, FMC1-LUC7L2, FMNL2, FMNL3, FNDC3B, FNTA, FOS, FOXN3, FOXO1, FRY, FRYL, FRZB, FSCN1, FYCO1, FYN, FZD2, G3BP1, G3BP2, GAB2, GAPVD1, GARRE1, GAS6, GCC1, GCKR, GDPD3, GHITM, GHR, GIMAP6, GIMAP8, GJA4, GJC1, GLOD4, GNA13, GNAI1, GNPTAB, GOLGB1, GOLIM4, GPAM, GPNMB, GPR146, GPR19, GPRC5A, GRB7, GRN, GSN, GUK1, GYG1, HADH, HADHB, HAGH, HAX1, HBEGF, HCLS1, HELZ2, HERPUD2, HEXA, HFE, HIBADH, HIF1A, HIPK2, HIPK3, HIVEP2, HK2, HNF1B, HRH1, HS3ST6, HSD3B7, HSPA12A, HSPA2, HSPA5, HSPB2, HSPB8, HYAL2, ID3, IER3, IFI16, IFI27, IFI30, IGF1, IL33R, IL36G, IL6, IL6ST, INF2, ING1, INPP5A, INPP5B, IP6K2, IQGAP1, IQGAP2, IQGAP3, IQSEC1, ITGA3, ITGA6, ITGA8, ITGB2, ITGB3, ITGB5, ITPKB, ITPR1, ITPR2, ITPRID1, ITSN2, JADE1, JARID2, JCAD, JTB, KALRN, KANK1, KANK2, KANK4, KAT2B, KBTBD2, KCNH2, KCNJ1, KCNMB1, KDELR3, KDR, KIAA0232, KIF1C, KIF23, KIRREL2, KLF11, KLK1, KLK2, KLK6, KLK7, LAMB1, LAMB2, LAMP1, LAMTOR5, LAPTM4A, LAPTM4B, LARGE1, LATS2, LEPROT, LGALS1, LGALS3, LGALS8, LIFR, LIMCH1, LIMK2, LIPA, LIPC, LITAF, LMAN1, LNPEP, LOX, LPCAT1, LPCAT2, LPIN2, LRBA, LRP10, LRPAP1, LRRC2, LRRC8A, LRRC8C, LRRFIP1, LSM14A, LTBP3, LTV1, LUC7L3, LUZP1, LY6E, LYST, MACF1, MAGI2, MAN2A1, MAN2B1, MAP1B, MAP3K5, MAP4, MAP4K3, MAP4K4, MAPK14, MAPK3, MAPT, MARCHF8, MASP1, MCF2L, MCF2L2, MCM6, MDFIC, MECOM, MEIS2, MERTK, MET, METAP2, METRNL, MFAP1, MFSD6, MGAT4B, MICAL2, MICB, MINDY1, MKNK2, MPEG1, MPRIP, MRPL58, MRTFB, MSLN, MTFR1L, MTMR6, MTMR9, MTOR, MTTP, MXRA7, MYADM, MYCBP2, MYH9, MYLIP, MYLK, MYO1C, MYO1D, MYO1E, MYO9B, MYOF, MYOM2, MYOZ1, N4BP2L1, NAA35, NAB1, NACA, NADK, NAT8, NAXD, NBEA, NBR1, NCK1, NCK2, NDFIP2, NDNF, NDRG1, NEBL, NECTIN2, NEDD9, NEO1, NES, NET1, NEUROD1, NFASC, NFAT5, NFKBIZ, NGDN, NGEF, NIBAN2, NID1, NISCH, NLRP1, NNT, NOP53, NOS2, NOS3, NOTCH1, NOTCH2, NPC1, NPC2, NPDC1, NPHS1, NPHS2, NPR1, NPR3, NR1D2, NR3C2, NRIP2, NRP1, NSFL1C, NTN4, NTRK2, NUMB, NXN, OBSL1, OLFML1, OLFML2A, OSBPL9, OXCT1, OXR1, P2RX4, P3H2, PACSIN2, PAK1IP1, PALLD, PALS1, PAM, PAMR1, PARD3, PAX4, PCBP1, PCDHGA12, PCOLCE, PDCD6, PDCL3, PDE4A, PDE4DIP, PDGFRB, PDHX, PDLIM2, PDLIM5, PDPN, PGAM2, PHACTR4, PHF14, PHF20, PHLDB2, PHYH, PI4KA, PICALM, PIGP, PIGQ, PIK3C2A, PIK3C2B, PIK3C2G, PIK3CD, PIK3CG, PIK3R3, PIK3R4, PIK3R5, PIM1, PINK1, PIP4K2C, PISD, PKD1, PKD1L1, PKD2, PKD2L1, PLA2G4C, PLA2R1, PLAGL1, PLAT, PLAUR, PLBD1, PLCB1, PLCB2, PLCB3, PLCD1, PLCD4, PLCE1, PLCG2, PLCH1, PLD1, PLEC, PLEKHG1, PLEKHG2, PLEKHG4, PLIN2, PLPP1, PLTP, PLXNA1, PLXND1, PMPCB, PNMA8A, PODN, PODXL, POLA2, POMC, PON2, PPIB, PPIC, PPM1B, PPP1R13B, PPP1R1A, PPP2R1A, PPP4R1, PRDX5, PRKAG2, PRKAR1B, PRKCH, PRKD3, PROCR, PRRC2B, PSD3, PSEN1, PSKH1, PSMB10, PSMB3, PSMB6, PSMC2, PSMD1, PSME1, PTCH1, PTGIS, PTH1R, PTK2B, PTPN1, PTPN11, PTPN13, PTPN14, PTPRA, PTPRB, PTPRC, PTPRM, PTPRN2, PTPRO, PUM2, PVALB, PVR, PXDN, PXN, RAB18, RAB3D, RAB4A, RABGAP1, RACK1, RAI14, RAMP3, RAPGEF3, RAPGEF6, RAPH1, RASGRF2, RASGRP3, RC3H1, RCN3, RCSD1, RDX, RECK, RELL1, RETREG1, RETREG2, RFC1, RGL1, RGS5, RHBDD2, RHOBTB3, RHOD, RHPN1, RIC8B, RIOK3, RIPOR1, RIPOR2, RLIM, RNASE1, RNF114, RNF130, RNF139, RNF181, RNF19A, ROBO1, ROBO4, ROMO1, RPH3AL, RRAS, RRN3, RRP1B, RTN2, RTN3, RTN4, RTP4, RUBCN, RYR3, SACS, SART3, SCARB1, SEC24D, SEMA3C, SEMA3G, SEMA5A, SEMA6C, SERPINB9, SERTAD2, SGSH, SHQ1, SHROOM3, SIK1, SIRPA, SLC14A1, SLC24A1, SLC24A3, SLC2A10, SLC2A3, SLC34A1, SLC39A6, SLC50A1, SLC6A13, SLC9D1, SLTM, SNX1, SOD2, SON, SORBS1, SP100, SPECC1L, SPOCK1, SPOCK2, SQOR, SST, STAT1, STN1, STON1-GTF2A1L, STS, SULF1, SYBU, SYNE1, SYNPO, TACC2, TAPBP, TASP1, TAX1BP3, TBC1D2B, TBC1D9B, TBCD, TCAF1, TCERG1, TCF21, TCF4, TEK, TFDP2, TFG, TGFBI, TGFBR1, TGFBR2, TGFBR3, THSD7A, TIA1, TIAM1, TIMP1, TIMP3, TJP1, TJP2, TLE1, TLE4, TLN1, TM4SF1, TM9SF1, TMBIM1, TMCC3, TMED3, TMEM126A, TMEM134, TMEM176A, TMEM176B, TMEM214, TMEM50A, TMEM51, TMEM88, TMOD1, TMTC1, TMX2, TNFRSF1B, TNS1, TNS2, TNS3, TNS4, TOLLIP, TOM1L2, TOR1AIP1, TP53BP1, TPBG, TPM3, TPP1, TPRA1, TRAF3, TRAPPC10, TRIM22, TRIM25, TRIM35, TRIM47, TRIM56, TRIO, TRIP12, TSC2, TSC22D1, TSC22D4, TSLIG3A, TSPAN4, TSPYL4, TSPYL5, TTLL5, TUBA4A, TUBGCP2, TUBGCP4, TUT4, TXNDC9, TXNIP, TYRO3, UBAC1, UBAP2, UBQLN1, UBR1, UBXN1, UGGT1, UIMC1, ULK1, UPP1, UROD, USE1, USHBP1, USP34, USP39, UTP3, UTRN, UVRAG, VASN, VCL, VDAC3, VDR, VILL, VKORC1, VPS13D, VTI1B, VTN, WARS1, WASF1, WASF2, WASF3, WDFY3, WFS1, WIPF1, WIPI1, WNK4, WSB2, WT1, WWC2, WWP1, WWTR1, XYLT1, YBX3, YIPF5, ZC3H7A, ZDHHC6, ZEB1, ZEB2, ZFPM2, ZMYM4, ZNF112, ZNF185, ZNF423, ZNF804A
